Gene lists read by software from the paper's tables and supplementary files (Rummagene). Names were converted to human gene symbols, whatever the organism studied; row order is not kept.

Genes (6): C2, C3, C4A, C5, C6, C7
Column: Data_Sheet_1.docx-0-Site

Paper: PMC12864470
